Paper: PMC8536782
Source: Rummagene, which extracts columns of genes from supplementary tables. Genes are given as human symbols even where the study used another organism, and not in the table's order.

Column: main.nxml--Human_genes
Caption: analogs (i.e., estimated as 62–64% genetic sequence homology in zebrafish vs. humans and mice, **Table 2**)  Major zebrafish genes related to stress response and their human and mouse orthologues, based on the National Center for Biotechnology Information (NCBI) Genetic Testing Registry (GTR) database with % homology calculated based on protein identity using the HomoloGene database (www.ncbi.nlm.nih.gov/homologene/)PomcMC2RMC1RCRHCRHPBFOSJUNBDNFEGR1NR3C1NR2C2SLC6A4GABRA6OPRM1TPH1TPH2P2RX7ADRA1AADRA1BADRA2AADRA2BADRA2CaADRB1ADRB2ADRB362
Genes (23): BDNF, ADRA2A, MC1R, ADRA1B, JUN, FOS, ADRA2C, ADRB1, EGR1, ADRA1A, NR3C1, ADRA2B, SLC6A4, CRH, TPH2, OPRM1, NR2C2, MC2R, ADRB2, ADRB3, TPH1, GABRA6, P2RX7
